Source: Rummagene, which extracts columns of genes from supplementary tables. Genes are given as human symbols even where the study used another organism, and not in the table's order.

Genes (41): PIMREG HSPA8 TOP2A CKS1B DEPDC1 H2AZ1 BUB1 SPC25 ASPM MAD2L1 RAD21 NDC80 RRM2 TTK SGO2 CKAP2L KIF20A HSP90AA1 RACGAP1 KIF4A SPDL1 PRR11 ANLN DEK ANP32E SHCBP1 RBMX KIF23 JPT1 EIF5 HMGB3 CDCA8 EXOSC8 STMN1 KIF5B NUCKS1 KNSTRN ECT2 BUB1B KIF11 CENPA
Column: peerj-12-17616-s009.pdf-1-TUBA1C; peerj-12-17616-s009.pdf-1-TUBA1C_1

Genes (40): DYNLL1 LRRFIP1 SFPQ MCM7 BCL2L12 LBR SMC2 RAN ANP32B RBM8A NEK2 CENPK DTYMK H3-3B CCT5 BUB3 DNAJA1 DDX21 PTGES3 TRIP13 SPAG5 EZR KIF22 HNRNPR HNRNPU CCDC34 NCAPG CKAP5 KNL1 UBE2T AURKB NOP58 SNRPD1 TACC3 GTSE1 CACYBP MZT1 CENPW DIAPH3 RHEB
Column: peerj-12-17616-s009.pdf-2-PHF19

Genes (41): RAN H3-3B LBR CENPW MCM7 SNRPD1 HNRNPU SPAG5 DYNLL1 DTYMK ANP32B NCAPG AURKB TACC3 LRRFIP1 NEK2 DIAPH3 PTGES3 HNRNPH3 CKAP5 BUB3 UBE2T SFPQ TRIP13 HNRNPR BCL2L12 RHEB KNL1 DNAJA1 CCT5 CENPK CACYBP MZT1 NOP58 SMC2 GTSE1 DDX21 KIF22 CCDC34 RBM8A EZR
Column: peerj-12-17616-s009.pdf-2-PHF19_1

Genes (31): LOXL1 SMYD3 NENF KIF2C LSM5 TGFBI EMP1 MTHFD1 TYMS SPHK1 PCBP1 HTRA1 NUCLEOLIN STEAP1 OAF GREM1 TOMM40 COL6A2 DUSP1 FBLN5 FOS PPP1R14B UBE2C PGP SDF2L1 TIMP3 KPNB1 H4C3 CDK1 MGST1 MFAP5
Column: peerj-12-17616-s009.pdf-3-HSPD1

Genes (36): POSTN SDF2L1 GREM1 PGP MFAP5 TYMS MTHFD1 COL6A2 TGFBI EMP1 SRM TIMP3 ALYREF NENF FBLN5 HTRA1 SMYD3 UBE2C LSM5 KIF2C CCN2 H4C3 TOMM40 LOXL1 CD81 CDK1 FOS PCBP1 STEAP1 DUSP1 SPHK1 KPNB1 PPP1R14B OAF NUCLEOLIN MGST1
Column: peerj-12-17616-s009.pdf-3-HSPD1_1

Genes (38): PTMS CHCHD10 CTSK DPT RPL5 PTGES2 GINS2 EMP3 LGMN ATP5F1D ENPP2 HSPE1 SRSF9 TWIST2 BRI3 TFDP1 CEBPB HES1 UBE2M TMEM119 CDC6 SIGMAR1 PLEKHO1 COL6A1 COTL1 FLNA BCL7C BANF1 CCL11 ASL RAC1 GLRX5 PDLIM2 YBX3 CENPX ATP5MC1 CENPV RGCC
Column: peerj-12-17616-s009.pdf-4-SMIM37

Genes (40): CENPX CTSK CHCHD10 BRI3 EMP3 YBX3 ATP5MC1 SRSF9 CCL11 BANF1 CEBPB NOP16 FLNA COTL1 RAC1 GLRX5 MARCKS ATP5F1D PLEKHO1 RPL5 HES1 PDLIM2 HSPE1 GINS2 TWIST2 ASL CDC6 ENPP2 BCL7C CENPV PTGES2 LGMN DPT PTMS UBE2M TMEM119 SIGMAR1 COL6A1 RGCC TFDP1
Column: peerj-12-17616-s009.pdf-4-SMIM37_1

Genes (39): EVA1A SUB1 GLIPR2 CYCS HIC1 S100A13 POPDC3 LRP1 ELOB RPL26 CCN1 FOXD1 SEC61G RPL34 INAFM1 SLC25A5 NME1 PFKL CLEC2B ANGPTL4 SLIRP BRK1 GFRA1 RPL35 RPS28 MANF H1-1 PKMYT1 NDUFB2 TNC NGF UQCR10 ATP5MF STXBP6 RANBP1 METRN NHP2 CYC1 C11orf96
Column: peerj-12-17616-s009.pdf-5-PSMC3IP; peerj-12-17616-s009.pdf-5-PSMC3IP_1

Genes (40): KRT10 MRPL17 INSIG1 NT5DC2 SNU13 FEN1 TECR YBX1 EGR1 GNB2 HEBP2 SSR1 COX7A1 C1orf122 PGRMC1 SELENOK EBPL RALA ID1 DRAP1 RRP7A OLFML3 PSMG1 PCNA ELAVL1 SLC25A1 GMNN DNPH1 YIF1A BASP1 MXRA7 NREP ETFB TSR3 TIMM8B TPM1 FZD2 GGCT LSM7 SLC38A5
Column: peerj-12-17616-s009.pdf-6-ADM1

Genes (42): GGCT ETFB C1orf122 RRP7A INSIG1 ID1 EBPL MRPL17 MXRA7 HEBP2 COX7A1 BASP1 KRT10 RALA SLC38A5 GNB2 SSR1 H2AZ1 GMNN NREP PCNA UBE2T SNU13 YIF1A EGR1 PSMG1 NT5DC2 OLFML3 FEN1 SELENOK TIMM8B DRAP1 TSR3 TECR YBX1 SLC25A1 PGRMC1 LSM7 FZD2 TPM1 ELAVL1 DNPH1
Column: peerj-12-17616-s009.pdf-6-ADM

Genes (36): HERPUD1 SELENOM IFITM3 LUM SERPINE1 GADD45B IER2 CCL2 SPON2 ACTA2 DPM2 DERL2 TEX30 IFITM2 QPRT LMO4 CTHRC1 LXN EMP2 CITED2 NFKBIA RBP1 IMP4 ATXN2L H2AX HOXB2 DCN MAGED2 COL5A1 COL1A2 JUNB CEP15 H1-10 SPARC NUDC C12orf75
Column: peerj-12-17616-s009.pdf-7-CMC2; peerj-12-17616-s009.pdf-7-CMC2_1

Genes (42): NUPR1 FTL IFI27L2 ITM2B RPS27L PRDX5 NDUFA12 TTC3 COL3A1 CYBA KRT8 FTH1 OST4 HSPB6 MYL9 PLD3 KRT19 NID2 TAGLN COL6A3 SERPINE2 GOLGB1 SEC13 TIMP1 MAGED1 DSTN ITM2C HCFC1R1 PCOLCE MDK NUCB2 SERF2 PRAF2 DECR1 YIPF5 SAT1 P4HA2 RTL8C LRRC17 UCHL1 C12orf57 LMCD1
Column: peerj-12-17616-s009.pdf-8-DKK2; peerj-12-17616-s009.pdf-8-DKK2_1

Genes (39): YIPF3 KDELR2 COXFA4 EFEMP1 LMAN1 ERGIC3 FKBP10 S100A4 SEC31A CD63 S100A6 TGM2 VCAN CCNI RCN3 GLRX CDKN1A SSR4 NNMT FKBP7 CRABP2 MLLT11 TCEAL9 TUBA1A HAPLN1 ERLEC1 PPP1R3C LSP1 FAM229B SH3BGRL IFT20 RPS4Y1 WSB1 COPZ2 TMEM219 IGFBP6 KDELR3 CLU ATP5F1E
Column: peerj-12-17616-s009.pdf-9-COL1A1

Genes (42): RPS4Y1 TCEAL9 SEC31A TMEM219 YIPF3 KDELR2 HAPLN1 LSP1 CRABP2 HERPUD1 COPZ2 EFEMP1 CD63 VCAN CCNI OLFML3 COXFA4 CDKN1A RCN3 MLLT11 ERGIC3 CLU FAM229B GLRX WSB1 LMAN1 FKBP7 TGM2 S100A4 NNMT S100A13 IGFBP6 ATP5F1E FKBP10 ERLEC1 S100A6 KDELR3 TUBA1A IFT20 PPP1R3C SH3BGRL SSR4
Column: peerj-12-17616-s009.pdf-9-COL1A1_1

Genes (34): ARID5B FHL2 ID3 HGF EIF4G2 IL6ST PLAGL1 PLOD2 PLK2 RGS2 FIBIN COL8A1 IGFBP7 MEST ANTXR1 CEBPD GJA1 IGFBP5 TXNRD1 FGF7 MT-ND4L CXCL1 MME MFAP4 TFPI2 PTX3 IL1R1 THBS2 CXCL6 SLC12A8 PPIC MSRB2 KRT18 SERPINF1
Column: peerj-12-17616-s009.pdf-10-IER3

Genes (37): ID3 CXCL6 GJA1 MSRB2 CEBPD FGF7 MFAP4 VCAN SLC12A8 FIBIN SERPINF1 THBS2 COL8A1 MME MT-ND4L HGF IL6ST IGFBP5 PTX3 EIF4G2 PLOD2 TXNRD1 CXCL1 PLK2 ANTXR1 MEST FHL2 RGS2 KRT18 DCN ARID5B IL1R1 GLRX PPIC PLAGL1 TFPI2 IGFBP7
Column: peerj-12-17616-s009.pdf-10-IER3_1

Genes (41): F3 NUSAP1 KIF11 WNT2 IGFBP5 FBXO5 ADORA2B ANLN ASPM LUM UBE2C CCNA2 COL12A1 CDK1 H4C3 HGF MATN2 CENPF CDCA8 MEST H1-10 TOP2A IGFBP3 KPNA2 TPX2 CEBPD EZH2 HMGB2 GCLM NCAPG NCAPH AURKA KRT19 ADAMTS1 ACTG2 MKI67 PTX3 TXNRD1 NUF2 KIF2C BUB1
Column: peerj-12-17616-s009.pdf-11-PXDN_1

Genes (42): PLK1 FST KIF23 SET GCLM ERRFI1 KIF5B FGF7 BUB3 SACK1D GTSE1 CDC25B TMPO ADORA2B KPNB1 DEPDC1 CKAP2 TMEM158 ELOVL2 PLIN2 DBF4 CDC20 CKAP5 NDC80 ARL6IP1 H1-0 GSPT1 KIFC1 HJURP UACA CDCA3 CENPA CKAP2L H1-3 EIF4G2 CENPE CEP55 CDCA2 UBE2S MME IL6ST IL1R1
Column: peerj-12-17616-s009.pdf-12-CKS2

Genes (42): SGO2 ESCO2 SLC12A8 PICALM CCNB1 PITX1 KNSTRN KIF20B SPAG5 AK5 ACSL4 EZR SUPT16H MSH2 KRT18 SPTBN1 ECT2 KNL1 YWHAH PLOD2 INCENP LBR OGFRL1 H2AX UBE2T CANX TTK CKS1B HDGF CALR COL8A1 PIF1 SFPQ ASAP1 PIMREG KIF18A SKA3 HELLS TM4SF1 CCNB2 AURKB KIF14
Column: peerj-12-17616-s009.pdf-13-RHGAP11_1

Genes (33): H1-4 PRKDC MCM3 RACGAP1 RCC2 CUL3 RAD23B CBX5 PSRC1 LIFR EPAS1 SKA1 HYI FBLN1 FARP1 MELK SGO1 HP1BP3 H1-5 MCM4 LAMC1 G2E3 LMNB1 NSD2 CLTC FANCB RFLNB DNAJC9 FAM111A TM9SF3 BRD8 MIS18BP1 CDV3
Column: peerj-12-17616-s009.pdf-14-PBK1

Genes (41): BASP1 SMC4 LAMC1 TACC3 CDV3 FANCB FBLN1 G2E3 FAM111A H1-4 RACGAP1 RFLNB FARP1 CUL3 EPAS1 SKA1 SGO1 MIS18BP1 BRD8 PSRC1 NSD2 HMMR TUBA1C PRKDC MCM3 LMNB1 H1-5 TIMP3 TM9SF3 CLTC RAD23B HP1BP3 MELK MCM4 DLGAP5 RCC2 LIFR SPC25 CBX5 HYI DNAJC9
Column: peerj-12-17616-s009.pdf-14-PBK

Genes (32): LARP1 SLC25A3 R3HDM1 HK1 UBALD2 SMC1A MBNL2 SAP30 DHX9 SMAD3 TNRC6A ETS2 GRSF1 CCNF ZC3H14 RRM1 OSMR SRRM2 TRIP12 CDK12 BRD7 MACF1 KHDRBS1 MYLK MASTL GAS2L3 CTBP2 TEAD1 CD44 SUZ12 ILF3 PNPT1
Column: peerj-12-17616-s009.pdf-15-SOCS1

Genes (39): PNPT1 HNRNPU BRD7 TEAD1 ZC3H14 SAP30 TNRC6A PRR11 SUZ12 MBNL2 CTBP2 HK1 ETS2 BRI3 SMAD3 KHDRBS1 DHX9 KIF22 TRIP12 MASTL BUB1B UBALD2 OSMR SLC25A3 CD44 CDK12 GAS2L3 MYLK LARP1 EBNA1BP2 GRSF1 SMC1A RRM1 MACF1 SRRM2 R3HDM1 ILF3 PGP CCNF
Column: peerj-12-17616-s009.pdf-15-SOCS1_1

Genes (33): MASP1 TGOLN2 NCAPG2 NCAPD3 BTG1 SLFN11 MAP3K20 GCNT1 AGFG1 CDKN1B ATAD2 SLC4A2 FOXM1 SLC7A11 PPP3CA NOC3L CPAP ROCK2 GSR EFHD2 ICMT TROAP CLMP EGFLAM PSIP1 SRSF2 TMX3 STC2 ORC6 XPO1 VEGFA TWIST1 GPC1
Column: peerj-12-17616-s009.pdf-16-ALYREF2

Genes (41): DIAPH3 MASP1 GPC1 PSIP1 BTG1 HSPD1 EFHD2 GSR TGOLN2 FOXM1 STC2 TWIST1 SLFN11 NUCKS1 NOC3L MAP3K20 SLC7A11 KIF4A TMX3 HNRNPAB VEGFA ROCK2 SLC4A2 GCNT1 XPO1 SHCBP1 SRSF2 EGFLAM RAD51AP1 ORC6 PPP3CA MAD2L1 TROAP AGFG1 ICMT ATAD2 NCAPG2 NCAPD3 CPAP CDKN1B CLMP
Column: peerj-12-17616-s009.pdf-16-ALYREF

Genes (39): GPSM2 CPT1A ZWINT PPP2R2D MDM2 NDE1 ANGPT1 TGFBR1 PPP6R3 CLSPN VRK1 CDKN2D HEG1 USP13 TOPBP1 PPP1R35 LMO7 HLTF CCDC14 M6PR HSPA2 LRRC58 FOXF1 ARID3A DDX6 POLR3B MPRIP SMCHD1 ADARB1 HUWE1 ITGBL1 UBAP2 TNS3 SNRNP200 QSER1 RANGAP1 NEIL3 CDCA5 UBE2H
Column: peerj-12-17616-s009.pdf-17-ASXL1

Genes (41): RANGAP1 TGFBR1 M6PR DDX6 QSER1 PPP2R2D NEIL3 PPP1R35 VRK1 UBAP2 ITGBL1 ANGPT1 FOXF1 MPRIP LRRC58 PPP6R3 PKMYT1 HEG1 CDKN2D ZWINT CCDC14 HUWE1 ARID3A SMCHD1 TOPBP1 CDCA5 HLTF HSPA2 MDM2 USP13 CPT1A CLSPN GPSM2 TNS3 POLR3B NDE1 ADARB1 UBE2H SNRNP200 LMO7 NEK2
Column: peerj-12-17616-s009.pdf-17-ASXL1_1

Genes (39): KIAA0586 CRYBG1 ERCC6L KNTC1 ERBIN HSPA1A RAD18 STIL NCAPD2 TBL1XR1 ANKLE2 CDC25C CSF1 GINS1 MXD3 PLK4 CENPL BRCA1 CTCF ASAP2 MGME1 FANCI CNTRL DDIAS TICRR MYBL2 BORA PIM3 STK24 KMT5A PPP2CB WDHD1 ITGA1 BMAL2 VEZF1 CDCA4 UBE2Z CENPO HAUS6
Column: peerj-12-17616-s009.pdf-18-NETO2

Genes (40): TICRR ANKLE2 BMAL2 TBL1XR1 ITGA1 CDCA4 KNTC1 STIL KMT5A CENPL GINS1 HAUS6 PPP2CB BRCA1 CSF1 FANCI CDC25C KIF20A PIM3 PLK4 CTCF STK24 WDHD1 BORA DDIAS ERCC6L ERBIN MYBL2 ASAP2 UBE2Z MGME1 RAD18 VEZF1 NCAPD2 CNTRL KIAA0586 HSPA1A CRYBG1 MXD3 CENPO
Column: peerj-12-17616-s009.pdf-18-NETO2_1

Genes (41): CBL FUS ATP13A3 HAUS8 HYLS1 KAT6A TEDC1 BLM BMP2K DSG2 LYN ZMYM1 MT1E CEP128 CEP97 LIN28B MAEL TGFBR3 GPRC5A BARD1 DEPDC1B RFWD3 POLQ GEN1 TP53BP2 MTFR2 RHOU SAC3D1 GATA4 ANXA3 E2F8 CENPI CEP152 REXO1 RTKN2 PRKCA EP300 CDC5L C21orf58 ADGRG6 GTF2I
Column: peerj-12-17616-s009.pdf-19-KIF15; peerj-12-17616-s009.pdf-19-KIF15_1

Genes (33): CDKN2C GPN3 SSX2IP PPP4R1 ATPAF1 PCM1 SLC29A1 PKP4 AKAP13 CNN3 DAZAP1 NUP50 UBA6 TTF2 NUP58 STOM GNB1 PDS5A REEP4 EPB41L2 LMNB2 BZW1 ITPRID2 PTBP3 HECTD1 TMEM131 BRCA2 CD55 WAPL MCMBP PRC1 MBNL1 ENAH
Column: peerj-12-17616-s009.pdf-20-UBE2K

Genes (40): BRCA2 CITED2 TTF2 BZW1 GNB1 ITPRID2 CNN3 ENAH CEBPB DAZAP1 PKP4 CD55 PCM1 NUP50 MCMBP MBNL1 GPN3 NUP58 AKAP13 PTBP3 EPB41L2 LMNB2 RRM2 WAPL TMEM131 RAC1 SLC29A1 HECTD1 UBA6 PDS5A REEP4 PPP4R1 STOM CENPK COL12A1 ATPAF1 BIRC5 PRC1 CDKN2C SSX2IP
Column: peerj-12-17616-s009.pdf-20-UBE2K_1

Genes (35): ITGA2 HRAS SH2D4A SYTL2 GPATCH4 ASXL2 TSPAN5 JCAD ERLIN1 CCDC18 PRRC2B CNOT1 WEE1 C2orf69 ECI1 MND1 CDC34 CEP350 PHTF2 ARID1A CSNK1A1 NDC1 IGF2BP1 ADD1 CIP2A HNRNPM CEP63 FANCD2 IGF2BP2 PARP2 REV3L TFPI STK17A HSBP1L1 CASK
Column: peerj-12-17616-s009.pdf-21-CDC42EP4

Genes (41): GMNN PCBP1 ITGA2 PRRC2B ECI1 NDC1 WEE1 CNOT1 PHTF2 ADD1 PARP2 TSPAN5 CDC34 HRAS ARID1A CASK JCAD H1-1 CCDC18 FANCD2 TFPI SYTL2 C2orf69 MZT1 REV3L MND1 SPDL1 SH2D4A IGFBP3 CEP350 STK17A GPATCH4 IGF2BP2 ERLIN1 CSNK1A1 ASXL2 CIP2A IGF2BP1 HSBP1L1 HNRNPM CEP63
Column: peerj-12-17616-s009.pdf-21-CDC42EP4_1

Genes (34): TBC1D2 RANBP2 NECTIN3 H2AZ2 NR2F1 MYOF PFKP ENDOG PIK3CA AFAP1 CEP135 DOCK1 RRAS2 RFC3 SPATS2L CANT1 NEK7 ZDHHC7 TKT TFRC B4GALT1 LPP MBD2 WAC TRPM7 QKI CHD4 ASPH PSPC1 CCDC71L PRR14L WBP11 SOCS3 SPC24
Column: peerj-12-17616-s009.pdf-22-USP12

Genes (42): TUBB4B MYOF DOCK1 WAC B4GALT1 SPATS2L GLRX5 NEK7 MBD2 CANT1 RFC3 WBP11 CCDC71L ZDHHC7 PFKP TRPM7 TYMS HSP90AA1 ENDOG CEP135 LPP TFRC SOCS3 IGFBP7 SPC24 PSPC1 QKI NECTIN3 RRAS2 PRR14L CHD4 ANP32E H2AZ2 TBC1D2 NR2F1 TFDP1 ASPH PIK3CA AFAP1 RANBP2 HNRNPH1 TKT
Column: peerj-12-17616-s009.pdf-22-USP12_1

Genes (36): CDC7 ATF1 MTHFD1L USP1 UBC DYNLL2 BPNT2 NAP1L4 PITPNB IGF2R RAB8A TOX2 RAB21 FERRY3 SLF2 CENPU EXT1 PABPC1 CRIM1 MIS18A PEG10 OIP5 POMT1 KIF1C CHML EXOC5 CLDN11 NUP98 CEP44 DOCK5 GFM1 SP3 ASF1B RCC1 EXOSC10 CCDC77
Column: peerj-12-17616-s009.pdf-23-LARP4

Genes (41): CEP44 CENPU PABPC1 NAP1L4 SP3 GFM1 PXDN NUP98 EXOSC10 POMT1 MTHFD1L PITPNB CLDN11 MATN2 CDC7 KIF1C CDC42BPB CDKN3 RCC1 ATF1 USP1 IGF2R EXT1 MIS18A PEG10 DYNLL2 UBC RAB21 TOMM40 FERRY3 OIP5 BPNT2 CHML DOCK5 CCDC77 CRIM1 RAB8A TOX2 EXOC5 SLF2 ASF1B
Column: peerj-12-17616-s009.pdf-23-LARP4_1

Genes (37): SKP2 NAT10 VCL SMAP2 PRPF8 UBR5 SEH1L SSB ADAM10 DNAJB1 ICE1 PPWD1 PKNOX1 SNX4 HIF1A WDR36 PTPN11 FUBP1 ZDHHC5 HEATR1 ANKRD11 HAND2 EGFR OSBP CCDC82 BCL3 IL7R RBM26 AARS2 ASCC3 FGF2 UBE2G2 RNF26 PKN2 CDC42 CHD8 ATXN2
Column: peerj-12-17616-s009.pdf-24-RAB8B

Genes (42): SEH1L PKNOX1 YBX1 RBM26 EGFR CDC42 ATXN2 PPWD1 UBE2G2 WDR36 FUBP1 HAND2 NAT10 ADAM10 EBPL PTPN11 CCDC82 IL7R SSB ELAVL1 CHD8 ZDHHC5 RNF26 SNX4 AARS2 UBR5 OSBP FGF2 VCL DNAJB1 BCL3 PTGES3 PRPF8 PHF19 PKN2 ICE1 SMAP2 ASCC3 HEATR1 SKP2 HIF1A ANKRD11
Column: peerj-12-17616-s009.pdf-24-RAB8B_1

Genes (40): ZNRF1 POLE3 PPP2R5C RBPMS PARPBP CDK2 CDT1 HACD2 POC1A CENPC PPM1G LYST AFDN KCTD9 CEP57L1 CTDSPL2 TXLNA CWC22 STK17B KIAA1586 CAPN2 CDC27 AKAP11 HMGA2 AGPAT5 CDC45 YWHAZ EHMT1 ZFP36L2 DDX3X CEP20 PTPRA RABL6 TRIM24 HNRNPD RBMS1 EXOSC6 MYO10 ATF7IP FAP
Column: peerj-12-17616-s009.pdf-25-DAMTS1

Genes (42): PARPBP AGPAT5 HMGA2 CEP20 STK17B AFDN SRM MYO10 LYST POLE3 HNRNPD CDC45 EXOSC6 ZNRF1 CAPN2 ATF7IP ZFP36L2 TXLNA CDC27 CTDSPL2 RABL6 CEP57L1 HACD2 KIAA1586 DDX3X CWC22 RBPMS PPM1G PPP2R5C POC1A CDK2 AKAP11 EHMT1 PTPRA KCTD9 RBMS1 TRIM24 CENPC YWHAZ FAP CCT5 CDT1
Column: peerj-12-17616-s009.pdf-25-ADAMTS1

Genes (36): ARL8A FAM91A1 PRPF38B NF1 DICER1 PACSIN2 DNAJC11 NUP153 ERI1 PBX1 TJP1 NFAT5 GLUD1 NBN SEMA5A SUGP2 EPS8 STAT3 TAF15 IER5 CYB5B HMGN2 TMEM65 VGLL3 MAP4K4 S1PR3 UGCG PARD3 XRCC5 KHSRP METRNL CLTB CARHSP1 CLOCK VAMP8 CHRAC1
Column: peerj-12-17616-s009.pdf-26-ZNF217

Genes (40): TMEM65 UGCG STAT3 CHRAC1 NF1 CLTB GLUD1 NFAT5 ERI1 EPS8 IER5 TJP1 WNT2 NBN PRPF38B LRRFIP1 XRCC5 VAMP8 SEMA5A METRNL TAF15 ARL8A S1PR3 PBX1 DICER1 CARHSP1 CYB5B SUGP2 FAM91A1 MAP4K4 NUP153 KHSRP DNAJA1 CLOCK VGLL3 DNAJC11 PARD3 PACSIN2 COTL1 HMGN2
Column: peerj-12-17616-s009.pdf-26-ZNF217_1

Genes (41): CENPM TRAPPC10 C1orf21 KIFC3 TUBD1 PAK1IP1 WWP1 UBN1 SCLT1 ILRUN GLS CAMK2D KLF3 NUFIP2 ATP8B1 TOMM70 HDGFL3 SIPA1L1 REEP3 RBM17 BRD4 SUN2 EFNB2 DST ODC1 TSLIG3B SLC44A1 TRMT13 TRIM28 PTP4A2 TARS1 MARF1 PREPL COBLL1 CUL2 NHLRC2 ADAM17 ADAR APAF1 RRP1B TTL
Column: peerj-12-17616-s009.pdf-27-HMGA1

Genes (42): SCLT1 SIPA1L1 TRIM28 PREPL SUN2 ILRUN TSLIG3B GLS COBLL1 TUBD1 TRAPPC10 RBM17 PAK1IP1 C1orf21 ATP8B1 MARF1 RRP1B CENPM APAF1 TRMT13 ADAR TOMM70 SLC44A1 BRD4 EFNB2 ADAM17 PTP4A2 TARS1 UBN1 CUL2 HDGFL3 NUFIP2 NHLRC2 ODC1 CAMK2D KLF3 TTL DST WWP1 TSR3 KIFC3 REEP3
Column: peerj-12-17616-s009.pdf-27-HMGA1_1

Genes (40): PTTG1IP VAPA PSD3 ATP6V1C1 DCP2 STAT1 XPC SRPK1 NFYB PRKCI MYCBP2 CRNKL1 MPDZ MAP7D1 MFN1 TBX2 CNOT3 RCOR1 DVL3 PCID2 WWC2 RPL4 RPL39L SDC4 PPFIA1 MAP2K2 PITRM1 FAF1 DSE KIF13A EML4 JADE1 CAPRIN1 KLHL5 USP3 SPCS3 SUCO HOXA11 SCMH1 MAN2A1
Column: peerj-12-17616-s009.pdf-28-GRB2

Genes (42): DCP2 PTTG1IP MAP2K2 MAP7D1 WWC2 XPC EML4 SDC4 PCID2 USP3 RPL39L DDX21 SMC2 RPL4 TBX2 DVL3 SUCO RCOR1 PITRM1 FAF1 SCMH1 CNOT3 PSD3 PPFIA1 DSE HOXA11 MYCBP2 PRKCI MPDZ SPCS3 STAT1 SRPK1 JADE1 VAPA MFN1 CRNKL1 KIF13A NFYB ATP6V1C1 KLHL5 MAN2A1 CAPRIN1
Column: peerj-12-17616-s009.pdf-28-GRB2_1

Genes (38): GTF2F2 PTK2 TOR1AIP2 LAS1L AP1G1 ZBTB38 TMED5 AGPAT3 ATP11C GABPB1 PDP1 H1-2 ATF6 SAV1 PPP4R3A PRIM1 WNK1 TGS1 ASH2L CYB5A RALBP1 TMEM160 MYO1B TIMELESS BDKRB1 DHFR TNKS2 HSD17B11 CORO1C RNF145 C9orf40 SPRYD7 USP7 MAPRE1 CPSF2 ZCCHC8 SCAF8 RIF1
Column: peerj-12-17616-s009.pdf-29-SRSF91

Genes (42): MYO1B TNKS2 ASH2L DHFR CMC2 RNF145 H1-2 C9orf40 AGPAT3 USP7 TGS1 RALBP1 WNK1 PDP1 SAV1 PTK2 ATP11C LAS1L BDKRB1 GABPB1 MAPRE1 TIMELESS SCAF8 UBE2M TOR1AIP2 CYB5A JPT1 ZCCHC8 CD81 HSD17B11 TMED5 SPRYD7 ZBTB38 AP1G1 PPP4R3A TMEM160 CPSF2 CORO1C GTF2F2 RIF1 ATF6 PRIM1
Column: peerj-12-17616-s009.pdf-29-SRSF9

Genes (39): ADSS2 CGGBP1 STK4 GOLIM4 PPP1R14B CYFIP1 SPSB1 LIN7C KIF1B ZNF638 TACC1 PPP1R15B PDCD2 TUBGCP2 NSD1 SSU72 AFF4 CD109 RYK ANKRD12 ZWILCH PTEN TDP2 ZCCHC17 RNF4 NIPBL GNAI3 ACO1 CDKN1C PMM2 GPALPP1 OTUD5 RANBP9 PKDCC COLEC12 HYOU1 FNBP1 MMGT1 RIMOC1
Column: peerj-12-17616-s009.pdf-30-SNTB2

Genes (42): AFF4 GOLIM4 LIN7C GPALPP1 TACC1 GNAI3 SPSB1 SSU72 RNF4 DEK TUBGCP2 COLEC12 ZNF638 ADSS2 PKDCC ANKRD12 ACO1 CD109 FNBP1 PPP1R15B TDP2 CYFIP1 ZCCHC17 NSD1 RBM8A OTUD5 TFPI2 MMGT1 NIPBL PMM2 RYK HYOU1 CDKN1C CGGBP1 PTEN RIMOC1 STK4 KIF1B PDCD2 RANBP9 ZWILCH PPP1R14B
Column: peerj-12-17616-s009.pdf-30-SNTB2_1

Genes (39): EIF1AY HDGFL2 CDCP1 TDP1 SMU1 NUP54 ZNF148 PITX2 ENTR1 NRDC ELOVL6 USP14 MTRFR PPP4R3B PPP3CB CSE1L ARMC10 YAP1 JAM3 ANKRD17 CSNK1G2 HMGXB4 ERLIN2 SEC14L1 PHF3 PTGR1 TMEM97 CTNNA1 DDB1 HIPK2 SLC30A9 PTPRF PNO1 STX2 SLU7 NR2F2 THOP1 CDCA7L DIAPH1
Column: peerj-12-17616-s009.pdf-31-TRA2B

Genes (42): MTRFR CSNK1G2 EIF5 JAM3 HIPK2 SMU1 TMEM97 ANKRD17 PHF3 USP14 CTNNA1 CDCP1 HDGFL2 ELOVL6 PTPRF EIF1AY PNO1 ENTR1 PPP4R3B SLC30A9 ZNF148 DIAPH1 NUP54 NRDC PPP3CB TDP1 THOP1 STX2 CSE1L ARMC10 PTMS PITX2 HMGXB4 PTGR1 SEC14L1 NR2F2 YAP1 SLU7 ERLIN2 CDCA7L TRIP13 DDB1
Column: peerj-12-17616-s009.pdf-31-TRA2B_1

Genes (39): BDNF PDE4DIP SLC38A2 CDK17 PRPS2 GXYLT1 PABPC4 IMPA2 THOC1 ECPAS RBM19 PHLDA3 VEGFB MED1 NFX1 TRAM2 FNDC3B TIMM10 GALNT1 GNAI1 ZNF664 CCNC JUND IGF2BP3 RAP2B MT-ND4L ZFAND3 GALNT2 THBS1 SRRT SENP2 STIP1 DDX46 ORC3 FER PSMD5 CCDC50 CCDC6 DRAM1
Column: peerj-12-17616-s009.pdf-32-IPO7

Genes (41): FER GALNT1 SENP2 PABPC4 CCDC50 EXOSC8 MT-ND4L CDK17 SRRT FNDC3B ECPAS TRAM2 RBM19 GNAI1 IGF2BP3 IMPA2 STIP1 ZNF664 GALNT2 RAP2B PSMD5 PDE4DIP DRAM1 NFX1 BDNF SLC38A2 PRPS2 DDX46 CCDC6 TIMM10 NENF JUND CCNC GXYLT1 MED1 THBS1 THOC1 ORC3 VEGFB PHLDA3 ZFAND3
Column: peerj-12-17616-s009.pdf-32-IPO7_1

Genes (38): SLC2A4RG SLC25A24 SBNO1 PNRC2 DKC1 SACS CCDC88A DPP4 MED15 KIFBP PAPPA HYCC1 WDR3 HMGXB3 NOL11 TWSG1 NAA50 EMC9 MGAT4B FLNB PTPN14 ZC3H7A SETD2 ANKRD28 LTBP1 VPS26A MYH10 NRAS KPNA1 CREB1 NUP62 ADIPOR2 LDLR IDH3A TNFAIP1 KATNA1 UBAC1 CREB3L2
Column: peerj-12-17616-s009.pdf-33-NLN

Genes (39): MED15 ANKRD28 SLC2A4RG FLNB LTBP1 NOL11 TNFAIP1 DPP4 SACS SETD2 SLC25A24 NAA50 PNRC2 ZC3H7A DKC1 PTPN14 MGAT4B PAPPA UBAC1 WDR3 CREB1 CREB3L2 IDH3A NUP62 HMGXB3 KIFBP SBNO1 HYCC1 NRAS TWSG1 KATNA1 LDLR VPS26A CCDC88A ADIPOR2 EMC9 KPNA1 HNRNPR MYH10
Column: peerj-12-17616-s009.pdf-33-NLN_1

Genes (36): STT3B HDAC1 NID1 PDGFRB POLD3 COG2 BCAR1 PTBP1 AZIN1 HBS1L USP15 ETS1 MAN1A2 MAPK1 SCFD1 MDFIC USP34 IARS2 TRIOBP ENG RPS6KB1 MT-ND3 FGFR1 PMF1 PURB PHC2 APTX DDX17 RAB22A KDM5A DNAJC21 ZFP91 GAS6 PCLAF STAG1 RHNO1
Column: peerj-12-17616-s009.pdf-34-BMP4

Genes (40): COG2 STT3B GAS6 MAPK1 FGFR1 MDFIC DDX17 ENG PCNA RAB22A ETS1 PAFAH1B1 BCAR1 USP15 STAG1 DNAJC21 NID1 PURB APTX BCL2L12 RPS6KB1 PHC2 MT-ND3 PTBP1 HBS1L HDAC1 SCFD1 IARS2 MAN1A2 AZIN1 KDM5A TRIOBP NNMT ZFP91 PDGFRB PCLAF USP34 RHNO1 PMF1 POLD3
Column: peerj-12-17616-s009.pdf-34-BMP4_1

Genes (37): MAP4 ZMYM4 SRSF3 LRPPRC DR1 DHX29 TRIM8 PRMT3 NIBAN2 ANTKMT TFAM SDF4 DDB2 NMT2 HAUS2 NMI LSM14A ASCC2 GINS4 INIP FZD6 EXOC3 GNG12 UHMK1 LRR1 PHLDB2 SPIN1 POLR2B CDC50A RHOBTB3 NCAPH2 KCTD20 RIC8A IRAK1 SAAL1 RAB10 PTPN1
Column: peerj-12-17616-s009.pdf-35-ARHGDIA

Genes (41): ANTKMT ZMYM4 LRR1 ATP5F1D RIC8A GINS4 SDF4 EXOC3 PRMT3 TRIM8 NMI PTPN1 CDC50A NIBAN2 LRPPRC SRSF3 FZD6 HAUS2 GNG12 INIP DR1 NMT2 UHMK1 RPS4Y1 KCTD20 SAAL1 RAB10 PAFAH1B2 ASCC2 POLR2B LSM14A MAP4 DHX29 STMN1 SPIN1 PHLDB2 TFAM NCAPH2 DDB2 RHOBTB3 IRAK1
Column: peerj-12-17616-s009.pdf-35-ARHGDIA_1

Genes (38): PDGFRA WARS2 CCBE1 TCP1 UBA2 DCAF7 CENPN UBE2R2 FNBP4 HNRNPA3 PLEKHA5 GASK1B EXOC1 BAZ1B TOPORS WDR5 NUDT15 GMPS CTDSP2 BPTF RSL1D1 HSDL2 RAD1 TUT4 CNOT9 SPAG9 FGF5 HSPA9 CDC42EP3 FUBP3 INPP1 TPM3 HNRNPL PSMD2 EIF4G1 PTGR3 SMC3 ACBD3
Column: peerj-12-17616-s009.pdf-36-FNDC3A

Genes (40): FUBP3 PDGFRA NUDT15 TPM3 PTGR3 FNBP4 WDR5 WARS2 HSDL2 SMC3 PLEKHA5 CCBE1 PTTG1 HNRNPL HSPA9 TOPORS GMPS CENPN RSL1D1 HNRNPA3 EIF4G1 BPTF CNOT9 BAZ1B DCAF7 EXOC1 GASK1B UBE2R2 SPAG9 FGF5 RAD1 INPP1 UBA2 CTDSP2 ACTG2 ACBD3 CDC42EP3 TCP1 PSMD2 TUT4
Column: peerj-12-17616-s009.pdf-36-FNDC3A_1

Genes (38): SEPTIN9 FOXP1 BROX FADS1 TMF1 SSBP4 SLC20A1 SETD5 LYRM7 HMG20B LAMA4 PLAU HTATSF1 FOSL1 GTF2F1 TMEM165 PDCD6IP PTOV1 SLC25A11 SPTAN1 DNMT1 ELL2 PJA2 SCRN1 CEP57 CEP41 DDX42 ABCF1 EIF2AK2 PAICS AKIRIN2 CTNNB1 COL4A1 KDM1A PTCD3 FAM50A TBC1D23 TNFAIP6
Column: peerj-12-17616-s009.pdf-37-GADD45A

Genes (40): TMF1 HMGB3 LAMA4 FAM50A PTOV1 FADS1 TBC1D23 HTATSF1 CEP41 TMEM165 SCRN1 PJA2 BROX SEPTIN9 SPTAN1 SLC20A1 PLAU ELL2 SETD5 DNMT1 ABCF1 LYRM7 EIF2AK2 GNB2 CEP57 PAICS FOXP1 AKIRIN2 PTCD3 FOSL1 DDX42 CTNNB1 KDM1A SSBP4 SLC25A1 HMG20B PDCD6IP TNFAIP6 COL4A1 GTF2F1
Column: peerj-12-17616-s009.pdf-37-GADD45A_1

Genes (40): WASF2 CTPS1 PNRC1 POLR1F SUDS3 ETF1 RSRC1 PTPN2 GART FBL UBE2Q2 IFNAR1 MOB1A TMEM138 PIM1 HNRNPA1 SRSF10 ARF6 ARCN1 CXCL12 PPME1 EXOSC9 SLC16A3 PSMD12 NRP1 U2SURP PHF5A CAPZA1 EXOSC2 DNM1L WDR43 PARP1 AHNAK G3BP2 ITGB1 CTSC GJD3 ARL4A NASP EIF3B
Column: peerj-12-17616-s009.pdf-38-SLC39A10

Genes (42): ARCN1 GART PSMD12 G3BP2 TMEM138 PARP1 SRSF10 AHNAK EXOSC9 MCM7 HNRNPA1 SUDS3 ITGB1 U2SURP SLC16A3 CTPS1 EIF3B WSB1 CAPZA1 PTPN2 PHF5A UBE2Q2 PIM1 PPME1 PNRC1 EXOSC2 GJA1 ETF1 POLR1F MOB1A CTSC WASF2 NASP CXCL12 NRP1 ARF6 DNM1L RSRC1 ARL4A IFNAR1 WDR43 FBL
Column: peerj-12-17616-s009.pdf-38-SLC39A10_1

Genes (36): TSR1 RNPS1 CD9 NINJ1 SRP72 UPP1 PRSS23 TMX1 DTWD1 SAE1 PRRC2C RRP36 ALG2 G3BP1 EIF2B3 MPZL1 SF1 ASF1A HERC4 LRRFIP2 LIMA1 ACSL3 GLRX2 UCHL5 ARL8B THRAP3 UBAP2L MRPL35 KCNMA1 NONO NFIC CNIH4 RBBP4 PALLD CPPED1 TLN1
Column: peerj-12-17616-s009.pdf-39-YBX31

Genes (41): CD9 NFIC RAD21 LRRFIP2 UPP1 ARL8B TLN1 RBBP4 SRP72 EIF2B3 NINJ1 MPZL1 SAE1 TMX1 EGR1 PRSS23 ACSL3 GLRX DTWD1 G3BP1 LIMA1 RRP36 THRAP3 HSPA8 KCNMA1 UCHL5 PALLD ASF1A HERC4 CNIH4 MRPL35 PRRC2C SF1 RNPS1 CPPED1 UBAP2L NONO TSR1 FHL2 ID1 ALG2
Column: peerj-12-17616-s009.pdf-39-YBX3

Genes (8): CDH11 COPS3 USP16 IFI16 PTP4A1 CTNNAL1 SRGN DAB2
Column: peerj-12-17616-s009.pdf-40-ARID5B1

Genes (13): IER2 DAB2 PTP4A1 COPS3 CDH11 NT5DC2 CTNNAL1 CDKN1A LMO4 SERPINE1 USP16 IFI16 SRGN
Column: peerj-12-17616-s009.pdf-40-ARID5B

Genes (40): TPM2 MYL9 TPD52L1 COPZ2 FILIP1L NNMT TPM1 SCRG1 OST4 HTRA1 MMP23B PPIC IFITM3 FHL1 PRDX5 IGFBP3 FTL MXD4 IFI27L2 CCN2 MEST SPARC SELENOM NUPR1 COL1A1 COX7A1 FAM43A GLS SERPINE2 CLIC3 TAGLN ACTA2 SYNPO2 CALD1 ITGA11 SLC25A4 CDKN2B CPA4 IGFBP7 ACTG2
Column: peerj-12-17616-s011.pdf-0-Marker_ge_ne_s_from_UCMSCP0_U_CMSC_P3_UCMSCP5_UCMSCP5L_p_valavg_log2FCpct_1pct_2p_val_adjslustergene; peerj-12-17616-s011.pdf-0-Unnamed_6

Genes (39): PDGFRA COL1A2 COL6A3 IL1B RBP1 MME FGF7 P4HA3 P4HA1 TINAGL1 DCN COL12A1 COL5A1 CNN1 LUM CXCL6 POSTN MMP2 CYBA COL3A1 TGFBI TGM2 IGFBP4 TNFAIP6 MYLK TIMP1 NPPB SOD2 KRT18 IGFBP5 PTGS2 GPC6 RPS4Y1 PNRC1 DES ANKRD37 INHBA CLU KRT8
Column: peerj-12-17616-s011.pdf-2-CRYAB

Genes (41): IL1B TNFAIP6 POSTN LUM COL12A1 MYLK PTGS2 COL5A1 DCN CYBA MME SPARC RBP1 FGF7 P4HA1 ANKRD37 TGM2 COL1A2 PNRC1 COL3A1 RPS4Y1 INHBA KRT18 CLU KRT8 IGFBP4 DES GPC6 CNN1 TINAGL1 CXCL6 NPPB TGFBI COL6A3 SOD2 P4HA3 IGFBP5 SERPINE2 PDGFRA MMP2 TIMP1
Column: peerj-12-17616-s011.pdf-2-CRYAB_1

Genes (37): LRP1 PDIA3 CDH2 TXNIP FKBP10 TTC3 PSAP GAS1 RPS27 LOX PLOD2 CTSB COL6A1 NRP2 B2M PTK7 P4HB COL5A2 THBS2 B4GALT1 WSB1 C1R TIMP2 DHRS3 STC1 COL6A2 FTH1 MRC2 GJA1 FBN1 C1S SERPINH1 VCAN P4HA2 HLA-A ITM2B PPIB
Column: peerj-12-17616-s011.pdf-3-COL11A1

Genes (41): C1S HTRA1 HLA-A CTSB TIMP2 LRP1 CDH2 GAS1 THBS2 PPIB FBN1 IFITM3 FKBP10 WSB1 STC1 COL1A1 MRC2 P4HA2 VCAN SERPINH1 GJA1 PDIA3 FTH1 LOX SELENOM NRP2 PTK7 ITM2B COL6A1 TXNIP PSAP COL6A2 B2M PLOD2 TTC3 B4GALT1 RPS27 COL5A2 C1R DHRS3 P4HB
Column: peerj-12-17616-s011.pdf-3-COL11A1_1

Genes (39): EFEMP1 ABCA1 PLOD1 NEGR1 LMAN1 PXDN HLA-C FNDC3B HIF1A FGF2 LSAMP VMP1 JUNB APP NCOA7 CXCL1 IFITM2 EMILIN1 SOX4 ITGA1 PTGES DDIT4 TMEM59 G0S2 CEBPB FSTL1 VEGFA SPOCK1 HERPUD1 NID2 CEBPD CHI3L1 CRISPLD2 CDH11 ANTXR1 SAT1 LTBP1 C1QTNF1 CTHRC1
Column: peerj-12-17616-s011.pdf-4-LOXL2

Genes (40): CHI3L1 NCOA7 HLA-C CXCL1 PXDN TMEM59 CEBPD CRISPLD2 DDIT4 PPIC SPOCK1 EFEMP1 SOX4 NEGR1 FSTL1 JUNB ITGA1 PTGES FGF2 LSAMP ANTXR1 IFITM2 NID2 HIF1A CEBPB VMP1 G0S2 APP LMAN1 FNDC3B ABCA1 VEGFA C1QTNF1 HERPUD1 LTBP1 CTHRC1 SAT1 CDH11 PLOD1 EMILIN1
Column: peerj-12-17616-s011.pdf-4-LOXL2_1

Genes (40): PLD3 LAMC1 HLA-B FBXO32 NR3C1 CCL2 RAI14 LIMS1 SULF2 LAMP1 CUX1 EIF1B GRN EIF4B RCN3 SLC38A2 OLFML3 LOXL3 HLA-E P3H1 IL1A ZFP36L1 FN1 YPEL3 ATP6AP2 MFAP2 PTP4A1 ITGAV PTPRN SLIT3 CERCAM BGN NUCB1 ATP13A3 BNIP3L SMIM3 NFKBIZ CXCL8 IER3 SIL1
Column: peerj-12-17616-s011.pdf-5-BNIP3

Genes (41): BGN FN1 NFKBIZ GRN CCL2 ITGAV SULF2 OLFML3 IER3 LOXL3 PTPRN NR3C1 ZFP36L1 RAI14 MFAP2 SLIT3 LIMS1 NUCB1 PLD3 FBXO32 ATP6AP2 PTP4A1 SMIM3 SLC38A2 HLA-E CERCAM RCN3 SIL1 HLA-B CUX1 IL1A YPEL3 CXCL8 ATP13A3 P3H1 EIF1B EIF4B LAMP1 IGFBP3 LAMC1 BNIP3L
Column: peerj-12-17616-s011.pdf-5-BNIP3_1

Genes (36): SERPINF1 ASS1 LAMA4 COL4A1 GXYLT2 GLS TENT5A PAPPA PAM FAP NFKBIA ADAMTS6 HGF MEIS1 HCFC1R1 INSIG1 METRNL CCDC71L SCD ADAM12 TFPI NDRG1 MFGE8 IQGAP2 SULF1 UGP2 DPP4 NAMPT SQSTM1 TNFAIP3 WNT5A CSF3 CLSTN1 KLF9 ITM2C DNAJB9
Column: peerj-12-17616-s011.pdf-6-GBP2

Genes (40): KLF9 PAPPA DPP4 UGP2 CLSTN1 SYNPO2 MEIS1 CSF3 IQGAP2 MFGE8 ITM2C COL4A1 TNFAIP3 SERPINF1 INSIG1 TIMP1 HCFC1R1 GXYLT2 TENT5A NDRG1 NFKBIA CCDC71L ASS1 SCD HGF GLS PAM WNT5A ADAM12 METRNL TFPI DNAJB9 FAP NAMPT ADAMTS6 ITGA11 SQSTM1 SULF1 LAMA4 IGFBP5
Column: peerj-12-17616-s011.pdf-6-GBP2_1

Genes (39): IL6ST IL6 TFPI2 SLC25A37 CKS1B BDKRB1 PCDH10 ENO2 SLC39A14 CXCL3 CCNB2 CENPF UBE2S TPX2 HILPDA TUBB4B FOS CDC20 CCNB1 CENPW CDKN3 TUBA1B TIMP3 DLGAP5 ATP2A2 PTTG1 HMMR BIRC5 JPT1 CXCL2 CEMIP H2AZ1 HMGB1 LAMB1 KCNE4 FOSB PLAT STMN1 IL11
Column: peerj-12-17616-s011.pdf-7-MGP

Genes (40): CDC20 IL11 CXCL2 PLAT TUBA1B CCNB1 PTTG1 ENO2 SCRG1 DLGAP5 IL6 PCDH10 FOS FOSB HILPDA TUBB4B KCNE4 TPX2 CEMIP CDKN3 UBE2S HMMR IL6ST CXCL3 ATP2A2 CKS1B CENPW SLC25A37 TIMP3 BDKRB1 TFPI2 BIRC5 SLC39A14 LAMB1 CCNB2 STMN1 CENPF JPT1 H2AZ1 HMGB1
Column: peerj-12-17616-s011.pdf-7-MGP_1

Genes (40): SMC4 CENPE NUF2 PCLAF NUCLEOLIN NASP LMNA SNRPD1 ILF2 TK1 HSP90AA1 CEP55 SFPQ DEPDC1 PTMA TYMS ASPM ODC1 ANP32E MAD2L1 HNRNPD PBK RAN NUCKS1 PHF19 HNRNPM CKAP2 LSM5 HNRNPR CCT5 MT2A CKS2 DTYMK SNRPB NUSAP1 HMGN2 RANBP1 HMGB2 PRR11 HMGB3
Column: peerj-12-17616-s011.pdf-8-TUBA1C

Genes (41): PHF19 HNRNPH3 RAN PCLAF SNRPD1 HNRNPD HMGB3 PBK SFPQ CKAP2 LMNA ASPM TK1 NUF2 HNRNPR CKS2 PRR11 NUSAP1 NASP ILF2 CEP55 DEPDC1 NUCKS1 DTYMK HNRNPM SNRPB MT2A SMC4 LSM5 HMGB2 CCT5 TYMS CENPE ANP32E MAD2L1 RANBP1 ODC1 HSP90AA1 PTMA NUCLEOLIN HMGN2
Column: peerj-12-17616-s011.pdf-8-TUBA1C_1

Genes (40): CBX1 TUBB PSMD2 PPP1R14B ANLN SET TPM3 PRC1 PLK1 H2AZ2 HSPE1 KPNA2 RRM2 HNRNPA3 BUB1 FABP5 SRSF7 KIF20A CACYBP SRSF3 PA2G4 AURKA CCNA2 RAD21 KIF20B LSM3 PIMREG CDCA3 HNRNPU KCNMA1 LSM4 DYNLL1 DDX39A NCAPD2 HSPD1 DIAPH3 TUBA1A DEK PTMS RPL39L
Column: peerj-12-17616-s011.pdf-9-MKI67; peerj-12-17616-s011.pdf-9-MKI67_1

Genes (41): PPM1G SSRP1 XRCC5 CCT6A NOP56 CAV1 EXOSC8 CLIC1 TOMM40 SNRPA1 CCT2 HNRNPA1 GSPT1 BZW1 PNN YWHAQ NR2F2 EIF5A PTGES3 RUVBL1 TMEM160 XRCC6 CBX5 ANP32B SNRPE PRKDC EIF1AX SMC2 CALM1 NUDT1 RBM8A NME1 SNRPG TIMM10 SMS MRTO4 UBE2T CENPN SYNCRIP RPA3 TUBB6
Column: peerj-12-17616-s011.pdf-10-MZT1; peerj-12-17616-s011.pdf-10-MZT1_1

Genes (41): ALYREF NUDC PRELID1 EIF6 CYCS KNSTRN PSMC5 HDGF FLOT1 EZR EIF5 PRMT1 CENPH PSMD12 PSIP1 UBB TOP1 PSMA7 NOL7 CENPX COX20 PSMC3 SNRPF SGO2 HMGA1 PDAP1 DNMT1 COPRS SNRPC HMG20B KIF4A RUVBL2 DDX46 ARL6IP1 TPRKB MRPL12 ILF3 HOMER3 H3-3B MCM7 BANF1
Column: peerj-12-17616-s011.pdf-11-SRSF2; peerj-12-17616-s011.pdf-11-SRSF2_1

Genes (41): C1QBP KNL1 NAE1 FUS TRIP13 UBE2L3 PIN1 ARPC5L HNRNPK ECI2 RBMX HSPA4 LMNB2 ANP32A THRAP3 KHDRBS1 MTDH PEBP1 HSPH1 LMNB1 ECT2 GPATCH4 MRPL51 POLD2 RHEB PSMA4 SERBP1 PLIN3 STIP1 CCT7 CCT4 CKAP5 H2AX SEPHS1 HRAS RANGAP1 PSMB3 ERH CMSS1 HSP90AB1 BCLAF1
Column: peerj-12-17616-s011.pdf-12-DRAP1

Genes (42): CCT7 C1QBP HNRNPK LMNB1 HSPH1 RHEB MRPL51 HRAS PSMB3 CKAP5 RANGAP1 LMNB2 CCT4 PEBP1 ERH ANP32A GPATCH4 ARPC5L HSP90AB1 H2AX PSMA4 KHDRBS1 HSPA4 STIP1 HNRNPH1 TRIP13 FUS PLIN3 MTDH ECI2 PIN1 CMSS1 ECT2 NAE1 THRAP3 BCLAF1 SERBP1 UBE2L3 RBMX KNL1 SEPHS1 POLD2
Column: peerj-12-17616-s011.pdf-12-DRAP1_1

Genes (41): GTF2A2 CCDC34 VDAC3 CENPM VCP EIF4G2 YBX1 NOP58 SKA2 PSMD1 LRRC59 DDX21 HNRNPD COMMD4 CCT3 TCP1 BCL2L12 KIF22 GTPBP4 MSN MAGOHB TUBG1 SSB DKC1 MRPL3 NPM1 PSMC1 KPNB1 TACC3 SHCBP1 MRPL22 PCMT1 PGP DUT GLRX3 GLRX5 ADRM1 SLC25A5 BUB1B PARP1 PAICS
Column: peerj-12-17616-s011.pdf-13-SRP9

Genes (42): GLRX5 PGP VCP BCL2L12 VDAC3 KPNB1 SSB MRPL3 CCT3 COMMD4 GLRX3 TACC3 MAGOHB SKA2 DDX21 DKC1 TCP1 PCMT1 BUB1B YBX1 PSMD1 PARP1 GTPBP4 PAFAH1B3 CENPM NOP58 EIF4G2 MSN CCDC34 GTF2A2 ADRM1 PAICS DUT TUBG1 KIF22 SLC25A5 LRRC59 SHCBP1 MRPL22 NPM1 HNRNPD PSMC1
Column: peerj-12-17616-s011.pdf-13-SRP9_1

Genes (41): CSE1L EMC9 PSMB6 MAGOH PSMD14 ENO1 EIF2S1 SSBP1 FJX1 PSMB7 RPL7L1 CCT8 ACTL6A GTSE1 U2SURP VBP1 PUF60 ARHGDIA KIF23 SF3A3 ZNF326 G3BP1 SNRPD3 CALM3 EIF3A AXL SMC1A PRDX1 DHX9 ABCE1 MRPL47 PSMA3 LBR RRM1 PPIH PYURF SIVA1 TROAP PHB1 ADISSP MT-ND2
Column: peerj-12-17616-s011.pdf-14-WDR43; peerj-12-17616-s011.pdf-14-WDR43_1

Genes (42): YWHAZ HNRNPC PSMB2 HSPA8 NHP2 NDUFB6 PDCD5 LSM2 YWHAH EMP3 SPAG5 NTMT1 SUPT16H SAE1 NDC80 MRPL13 ATP5MC3 ENDOG STOML2 SLIRP RPL22L1 EIF4A1 DCTPP1 PRRC2C PSMC4 DNAJC8 C12orf75 CIT HDAC2 RPS19BP1 UQCRFS1 KIF5B NCAPG RSL1D1 NDUFS6 CFL1 ELOC TRIM28 TIMM13 PSMD11 MT-ND5 RPS26
Column: peerj-12-17616-s011.pdf-15-ATP5MC1; peerj-12-17616-s011.pdf-15-ATP5MC1_1

Paper: PMC11216188 (part 1 of 5)
